Source: Rummagene, which extracts columns of genes from supplementary tables. Genes are given as human symbols even where the study used another organism, and not in the table's order.

Genes (8): IFNA1, IL10, IL12A, IL17A, IL23A, IL4, IL5, IL6
Column: izy349.nxml--Cytokine
Caption: patients, and controls was done by Student t test. The results are shown in **Table 2**  Comparison of Cytokine Gene Expressions Between the Study GroupsIL-1βIL-6IL-12AIFNIL-4IL-5IL-17AIL-23AIL-10TGF- β

Genes (8): IL10, IL12A, IL17A, IL23A, IL4, IL5, IL6, TNF
Column: izy349_suppl_supplement-data.docx-2-Cytokine
Caption: Therefore, in this study, we have quantified 35 nonesterified oxylipins and 11 eCB metabolites (**Supplementary Table 1**)  Click here for additional data file

Paper: PMC6383859
